Paper: PMC7822832
Gene lists read by software from the paper's tables and supplementary files (Rummagene). Names were converted to human gene symbols, whatever the organism studied; row order is not kept.

Column: 41420_2021_Article_406.nxml--Subunit
Caption: Originally, PR-DUB BAP**1**  BAP1 complex in developmentBAP1ASXL1ASXL2ASXL3MBD5MBD6
Genes (6): ASXL1 ASXL2 ASXL3 BAP1 MBD5 MBD6
